Gene lists read by software from the paper's tables and supplementary files (Rummagene). Names were converted to human gene symbols, whatever the organism studied; row order is not kept.

Genes (10): KDR, MMP9, PTGS2, AKT1, SRC, GSK3B, HSP90AA1, EGFR, IL2, MDM2
Column: 12876_2025_Article_4196.nxml-Table_2-Gene_Name

Paper: PMC12398084
